Paper: PMC11271554
Gene lists read by software from the paper's tables and supplementary files (Rummagene). Names were converted to human gene symbols, whatever the organism studied; row order is not kept.

Column: 42003_2024_6470_MOESM8_ESM.xlsx-Figure_6_c-SubjectID
Genes (11): F7, F10, F2, F3, F8, F5, ATP5PF, EIF3K, F9, F12, F11
